Paper: PMC6120227
Gene lists read by software from the paper's tables and supplementary files (Rummagene). Names were converted to human gene symbols, whatever the organism studied; row order is not kept.

Column: MOL2-12-1415-s001.docx-3-Gene_name
Caption: from 25 patients with cancer. All samples, except postsurgery samples, are listed in Table **S1**  Fig. S1. Flowchart for PEA analysis. Overview of all FNA leftover samples, exclusion of samples due to quality criteria, sample preparation, PEA analysis, and final data analysis. Fig. S2. A weak correlation was observed between success rate of PEA results and pellet size. Fig. S3. (a‐f). Protein profiles of postsurgery vs. presurgery FNA samples. Fig. S4. (a‐f). Protein profiles: intra‐ and interpatient variation. Fig. S5. Significantly different expression of four proteins from the 11‐protein signature. Table S1. All samples for PEA and diagnosis by cytology (FNA material). Overview of all 58 patients, samples and final patient diagnoses (benign (n = 33) and cancer (n = 25) subtypes) according to IHC. Table S2. Benign samples. In total, 33 patients were included and analyzed by PEA. Table S3. All cancer samples from a total of 25 patients. Table S4. Protein levels of FGFBP1. Table S5. Proteins in the PEA panels used  Click here for additional data file
Genes (168): ABL1 ADA ADAM8 ADAMTS15 ADGRG1 ANGPT1 ANGPT2 ANXA1 AREG ARG1 CA9 CASP8 CCL13 CCL17 CCL19 CCL2 CCL20 CCL23 CCL3 CCL4 CCL7 CCL8 CCN1 CCN4 CD160 CD207 CD244 CD27 CD274 CD28 CD4 CD40 CD40LG CD48 CD5 CD70 CD83 CD8A CDKN1A CEACAM1 CEACAM5 CPE CRNN CRTAM CSF1 CTSV CX3CL1 CXCL1 CXCL10 CXCL11 CXCL12 CXCL13 CXCL17 CXCL5 CXCL8 CXCL9 DCN DLL1 EBI3 EGF EPHA2 ERBB2 ERBB3 ERBB4 ESM1 FADD FCRLB FGF2 FGFBP1 FLT4 FOLR1 FOLR3 FURIN GPC1 GPNMB GZMA GZMB GZMH HGF HMOX1 ICOSLG IFNB1 IFNG IFNGR1 IGF1R IL10 IL12A IL12B IL12RB1 IL13 IL18 IL1A IL2 IL21 IL33 IL4 IL5 IL6 IL7 ITGAV ITGB5 KDR KITLG KLK11 KLK13 KLK14 KLK8 KLRD1 LAMP3 LGALS1 LGALS9 LY9 LYN LYPD3 MDK METAP2 MIA MICA MICB MMP12 MMP7 MSLN MUC16 NCR1 NECTIN4 NOS3 NT5E PDCD1 PDCD1LG2 PDGFB PGF PODXL PPY PTN RET RSPO3 S100A11 S100A4 SCAMP3 SDC1 SEZ6L SMAD5 SPARC TCL1A TEK TFPI2 TGFA TGFB1 TGFBR2 TLR3 TNF TNFRSF12A TNFRSF19 TNFRSF21 TNFRSF4 TNFRSF6B TNFRSF9 TNFSF10 TNFSF12 TNFSF13 TNFSF14 TXLNA VEGFA VEGFC VIM WFDC2 WIF1 XPNPEP2
